Gene lists read by software from the paper's tables and supplementary files (Rummagene). Names were converted to human gene symbols, whatever the organism studied; row order is not kept.

Genes (21): ABCC8 ABCG1 AHRR APOE BDNF BRCA1 BRCA2 CETP FADS2 FTO HBB HDAC4 HIF3A KCNJ11 LIPC MAOA MC4R MTIF3 NR3C1 SLC6A4 TCF7L2
Column: v1.xml-Table_1-Gene_abbreviation

Paper: PMC6220707
